Paper: PMC13519199
Source: Rummagene, which extracts columns of genes from supplementary tables. Genes are given as human symbols even where the study used another organism, and not in the table's order.

Column: sj-pdf-3-tam-10.1177_17588359261481795.pdf-0-Gene_Annotation
Genes (48): ASH1L, TMT1A, ATF4, POMGNT1, UXS1, AKAP8L, MTUS1, RAB35, SLC25A25, C6orf132, SLC67A2, SLC9A1, DENND2D, PPP2R5C, MYO1B, VIRMA, SH3D19, MPRIP, TBL1XR1, AKAP11, ESRP2, IMMP2L, UCP2, ZMIZ1, SESN2, BCL2L2, TOB1, AMFR, STAT1, YPEL2, RAPGEF1, MPP3, CSNK2A2, S100A8, WWP2, CD48, LASP1, STIMATE-MUSTN1, RBPMS, STK24, YAP1, SHB, KLF2, HTT, DIP2B, MSI2, MTMR12, PDPK1

Column: sj-pdf-3-tam-10.1177_17588359261481795.pdf-1-ASPHD2
Genes (45): TMEM50A, KANSL3, SLC45A3, CNBP, MEOX1, EIF4G2, KLHL26, ILF3, TBCB, HDAC7, CTSE, TAOK2, ARPC5, NR2C2, PIK3C2B, MTHFD1L, CAPZB, DCP2, CD63, TXNIP, DNAJC11, QSOX1, POLDIP3, TPM1, GAK, BCL3, SH3PXD2A, IL18BP, RHOU, PREP, F11R, PDE4D, LIMD1, WDR82, RPTOR, GZF1, FLI1, MAP2K3, CYB561, CDC42SE1, SELPLG, EHD1, C6orf62, AHCYL2, RBPMS

Column: sj-pdf-3-tam-10.1177_17588359261481795.pdf-2-MACF1
Genes (49): SH3RF1, CTDSPL, LRP5, SUPT6H, RNF213, MEX3A, CEP170, SBNO2, ACOX1, DNHD1, MPPED2, ANXA4, ANKRD11, HK1, MCM7, DAGLB, MYO18A, PRCC, EXD2, FBXO46, RGS3, CHST15, TPM1, AGO2, RUNX1, SPATA2, ICAM2, DLL3, CD48, CIAO2B, MIEF1, RGS12, PFKFB2, BRD9, OXA1L, TENM4, RBM39, FOXK2, EGFR, SLC12A4, TAF1A, ACSL3, PISD, UBE2O, BLM, BMP4, SEMA4G, AFF4, TAMM41

Column: sj-pdf-3-tam-10.1177_17588359261481795.pdf-4-Gene_Annotation
Genes (49): CCNJL, FLNB, ZMIZ1, MAD1L1, ADGRV1, TRIM71, FTL, UXS1, TENT4A, NAV2, FBXL18, MPP3, MAP3K14, GZMB, TMEM115, C4orf51, STK24, ATP8B2, ANAPC16, SNX33, CTSE, TOMM6, CELF1, HTT, RBM39, FBXO46, FHDC1, CNOT12, ARPC5, CNP, SYN3, LIMD1, ATXN1, ZBTB48, RERE, MPRIP, ETS2, MCM7, NUDT16L1, HECA, AKAP8L, CCDC12, ERGIC1, ALDH3A1, SDC1, SLC45A3, KMT2E, QSOX1, PRICKLE2

Column: sj-pdf-3-tam-10.1177_17588359261481795.pdf-5-MYO18A
Genes (35): GRIP1, ERBB3, RNF19B, PLAGL2, KLHL26, ATP1A1, FOXN3, ASPSCR1, ARHGAP22, BABAM2, MXD4, CGN, MTUS1, HMBS, EFNA1, SEC14L4, LDAF1, C6orf132, MAML3, SLC25A35, MEOX1, ITPR3, SUN1, BCL3, BCL7C, SURF6, MIDEAS, STX1A, UVSSA, REN, RBM38, LEAP2, RBPMS, SLC25A25, POMGNT1
